Paper: PMC11565750
Gene lists read by software from the paper's tables and supplementary files (Rummagene). Names were converted to human gene symbols, whatever the organism studied; row order is not kept.

Column: NIHPP2024.10.30.620906v1-supplement-1.pdf-0-Unnamed_0
Genes (10): IL7 IL4 IL13 IL5 IL10 VEGFA TNF IL6 CXCL10 IL17A
